Source: Rummagene, which extracts columns of genes from supplementary tables. Genes are given as human symbols even where the study used another organism, and not in the table's order.

Genes (11): PPP3R1 SIRT1 SOX13 MAPK7 RAB11B HMGCR MAPK14 CSNK2A1 MAP2K1 ARHGAP45 TBL1XR1
Column: pbio.1001379.s017.doc-0-Human_gene_s
Caption: controls lovastatin sensitivity in yeast and angiogenesis in vertebrates ([1]; Figures 2AB and S1; **Table S1**)  Conserved genes in the vertebrate angiogenesis defect/yeast lovastatin sensitivity gene module. Bold text indicates vertebrate genes whose angiogenesis roles were known or confirmed by the literature; italic text indicates genes whose roles were predicted in [1] and confirmed in frogs and HUVEC cells in [1] and Figures 2B and S1.(DOC)  Click here for additional data file

Paper: PMC3423972
